Source: Rummagene, which extracts columns of genes from supplementary tables. Genes are given as human symbols even where the study used another organism, and not in the table's order.

Genes (567): AATF ABL1 ACAA2 ACKR3 ACVR1 ACVR1B ADORA1 AEN AGT AGTR2 AIFM1 AKT1 ANXA6 APAF1 APPL1 AR ARHGEF2 ARL6IP5 ARMC10 ARRB2 ASAH2 ATF3 ATF4 ATM ATP2A1 ATP2A3 ATP5IF1 AVP BAD BAG3 BAG5 BAG6 BAK1 BAX BBC3 BCAP31 BCL10 BCL2 BCL2A1 BCL2L1 BCL2L10 BCL2L11 BCL2L12 BCL2L14 BCL2L2 BCL3 BCLAF1 BDKRB2 BDNF BECN1 BID BIK BIRC6 BLOC1S2 BMF BMP4 BMP5 BMPR1B BNIP3 BNIP3L BOK BRCA1 BRCA2 BRSK2 BTK CAAP1 CASP1 CASP10 CASP12 CASP2 CASP3 CASP4 CASP5 CASP8 CASP8AP2 CASP9 CAV1 CCAR2 CCK CD14 CD24 CD27 CD28 CD38 CD3E CD44 CD5 CD70 CD74 CDIP1 CDKN1A CDKN2D CEBPB CFLAR CHAC1 CHCHD10 CHEK2 CIB1 CIDEB CLU COA8 COL2A1 CRADD CREB3 CREB3L1 CRH CRIP1 CSF2 CSNK2A1 CSNK2A2 CTH CTNNA1 CTSC CTTN CUL1 CUL2 CUL3 CUL4A CUL5 CX3CL1 CX3CR1 CXCL12 CYLD CYP1B1 DAB2IP DAP DAP3 DAPK1 DAPK2 DAPK3 DAPL1 DAXX DBH DCC DDIAS DDIT3 DDIT4 DDX3X DDX47 DDX5 DEDD DEDD2 DELE1 DEPTOR DIABLO DIDO1 DNAJA1 DNAJC10 DNM1L DPF2 DYRK2 E2F1 E2F2 EDA2R EIF2AK3 ELL3 ENO1 EP300 EPHA2 EPO ERBB3 ERCC6 ERN1 ERN2 ERO1A ERP29 EYA1 EYA2 EYA3 EYA4 FADD FAF1 FAIM FAIM2 FAM162A FAS FASLG FASTK FBH1 FBXW7 FEM1B FGA FGB FGF10 FGFR1 FGFR3 FGG FHIT FIGNL1 FIS1 FNIP2 FSTL1 FXN FYN FZD9 G0S2 GABARAP GATA1 GATA4 GCLM GDNF GFRAL GGCT GHITM GNAI2 GNAI3 GPER1 GPX1 GRINA GSDME GSK3A GSK3B GSKIP GSTP1 GZMB HDAC1 HERPUD1 HGF HIC1 HIF1A HINT1 HIP1 HIP1R HIPK1 HIPK2 HMGB2 HMOX1 HNRNPK HRAS HRK HSPA1A HSPA1B HSPB1 HTRA2 HTT HYAL2 HYOU1 ICAM1 IFI16 IFI27 IFI27L1 IFI27L2 IFI6 IFNB1 IFNG IGF1 IKBKE IL12A IL19 IL1A IL1B IL2 IL20RA IL33 IL4 IL6R IL7 INCA1 ING2 ING5 INHBA INHBB INS ITGA6 ITGAM ITGAV ITM2C ITPR1 ITPRIP IVNS1ABP JAK2 JMY JUN KDM1A KITLG KRT18 KRT8 LCK LGALS12 LGALS3 LRRK2 LTBR LY96 MADD MAEL MAGEA3 MAP2K5 MAP3K5 MAPK7 MAPK8 MAPK8IP1 MAPK8IP2 MAPK9 MARCHF7 MAZ MCL1 MDM2 MELK MFF MIF MKNK2 MLH1 MLLT11 MMP9 MNT MOAP1 MPV17L MSH2 MSH6 MSX1 MUC1 MUL1 MYBBP1A NACC2 NANOS3 NBN NCK1 NCK2 NDUFA13 NDUFS3 NFATC4 NFE2L2 NGF NGFR NHERF1 NLE1 NME5 NMT1 NOC2L NOG NOL3 NONO NOS3 NOX1 NR4A2 NUPR1 OPA1 P2RX4 P2RX7 P4HB PAK2 PAK5 PARK7 PARP1 PARP2 PAWR PCGF2 PDCD10 PDCD5 PDCD6 PDIA3 PDK1 PDK2 PDPK1 PDX1 PEA15 PELI3 PERP PF4 PHIP PHLDA3 PIAS4 PIDD1 PIH1D1 PIK3R1 PINK1 PLAGL2 PLAUR PLEKHF1 PLSCR3 PMAIP1 PML POLB POU4F1 POU4F2 PPARD PPIA PPIF PPM1F PPP1CA PPP1R13B PPP1R15A PPP2R1B PPP3CC PPP3R1 PRDX2 PRELID1 PRKCA PRKCD PRKDC PRKN PRKRA PRODH PSEN1 PSMD10 PSME3 PTEN PTGIS PTH PTPMT1 PTPN1 PTPN2 PTPRC PTTG1IP PYCARD QARS1 RACK1 RAF1 RB1 RB1CC1 RBCK1 RELA RET RFFL RHOT1 RHOT2 RIPK1 RIPK3 RNF183 RNF186 RNF34 RNF41 RPL11 RPL26 RPS27L RPS3 RPS6KB1 RPS7 RRP8 RTKN2 RTL10 S100A8 S100A9 SCG2 SCN2A SCRT2 SELENOK SELENOS SENP1 SEPTIN4 SERINC3 SERPINE1 SFN SFPQ SFRP1 SFRP2 SGMS1 SGPL1 SGPP1 SH3RF1 SHH SHISA5 SIAH1 SIAH2 SIRT1 SIVA1 SKIL SLC25A5 SLC35F6 SMAD3 SNAI1 SNAI2 SNW1 SOD1 SOD2 SORT1 SP100 SRC SRPX SST SSTR3 STK11 STK24 STK25 STK3 STK4 STRADB STX4 STYXL1 SYVN1 TAF9 TAF9B TCF7L2 TERT TFDP1 TFDP2 TFPT TGFB1 TGFB2 TGFBR1 THBS1 TICAM1 TICAM2 TIMM50 TIMP3 TLR3 TLR4 TM2D1 TMBIM1 TMBIM6 TMC8 TMEM102 TMEM109 TMEM117 TMEM14A TMEM161A TNF TNFAIP3 TNFRSF10A TNFRSF10B TNFRSF10C TNFRSF12A TNFRSF1A TNFRSF1B TNFRSF25 TNFSF10 TNFSF12 TOPORS TP53 TP53BP2 TP63 TP73 TPD52L1 TPT1 TRADD TRAF1 TRAF2 TRAF7 TRAP1 TRIAP1 TRIB3 TRIM32 TRIM39 TXNDC12 TYROBP UACA UBB UBE2K UBE4B UBQLN1 UMOD UNC5B URI1 USP28 USP47 VDAC2 VNN1 WDR35 WNT4 WWOX XBP1 YAP1 YBX3 YWHAB YWHAE YWHAG YWHAH YWHAQ YWHAZ ZC3HC1 ZDHHC3 ZMYND11 ZNF205 ZNF385A ZNF385B ZNF622 ZSWIM2
Column: DataSheet_1.xlsx-Table_S1-Summary_of_1937_PCD_related_genes
Caption: Click here for additional data file

Genes (51): AIM2 BAK1 BAX CASP1 CASP3 CASP4 CASP5 CASP6 CASP8 CASP9 CHMP2A CHMP2B CHMP3 CHMP4A CHMP4B CHMP4C CHMP6 CHMP7 CYCS ELANE GPX4 GSDMA GSDMB GSDMC GSDMD GSDME GZMB HMGB1 IL18 IL1A IL1B IL6 IRF1 IRF2 NLRC4 NLRP1 NLRP2 NLRP3 NLRP6 NLRP7 NOD1 NOD2 PJVK PLCG1 PRKACA PYCARD SCAF11 TIRAP TNF TP53 TP63
Column: DataSheet_1.xlsx-Table_S1-Unnamed_1
Caption: Click here for additional data file

Genes (367): ABCC1 ABCC5 ABHD12 ACACA ACADSB ACO1 ACSF2 ACSL1 ACSL3 ACSL4 ACSL5 ACSL6 ACVR1B ADAM23 AEBP2 AGPAT3 AGPS AHCY AIFM2 AKR1C1 AKR1C2 AKR1C3 AKT1S1 ALOX12 ALOX12B ALOX15 ALOX15B ALOX5 ALOXE3 AMN ANO6 AQP3 AQP5 AQP8 AR ARF6 ATF2 ATF3 ATF4 ATG5 ATG7 ATM ATP5MC3 BACH1 BAP1 BCAT2 BECN1 BEX1 BMAL1 BRD2 BRD3 BRD4 BRD7 BRDT BRPF1 CA9 CAMKK2 CARS1 CAV1 CBS CCDC6 CD44 CD82 CDC25A CDCA3 CDH1 CDKN1A CDKN2A CDO1 CGAS CHAC1 CHMP5 CHMP6 CHP1 CIRBP CISD1 CISD2 CISD3 CLTRN COPZ1 CP CPEB1 CREB1 CREB3 CREB5 CRYAB CS CTSB CYB5R1 CYBB CYGB CYP4F8 DCAF7 DDR2 DECR1 DHODH DLD DNAJB6 DPP4 DUOX1 DUOX2 ECH1 EGFR EGLN2 ELAVL1 ELOVL5 EMC2 ETV4 EZH2 FABP4 FADS1 FADS2 FANCD2 FAR1 FBXW7 FDFT1 FH FNDC5 FTH1 FTL FTMT FURIN FXN FZD7 G6PD GALNT14 GCH1 GCLC GCLM GDF15 GJA1 GLRX5 GLS2 GOT1 GPAT4 GPX4 GRIA3 GSK3B GSS GSTM1 GSTZ1 HCAR1 HDDC3 HELLS HIF1A HMGB1 HMGCR HMOX1 HRAS HSBP1 HSF1 HSPA5 HSPB1 IDH1 IDH2 IFNA1 IFNA10 IFNA13 IFNA14 IFNA16 IFNA17 IFNA2 IFNA21 IFNA4 IFNA5 IFNA6 IFNA7 IFNA8 IFNG IL1B IL6 INTS2 IREB2 ISCU JUN KDM3B KDM4A KDM5A KDM5C KDM6B KEAP1 KIF20A KLF2 KLHDC3 KRAS LAMP2 LCE2C LCN2 LIFR LIG3 LONP1 LPCAT3 LYRM1 MAP1LC3A MAP1LC3B MAP1LC3C MAPK1 MAPK3 MAPK8 MDM2 MDM4 MEF2C METTL14 MGST1 MIB1 MICU1 MIOX MLLT1 MLST8 MMD MPC1 MT1G MTCH1 MTDH MTF1 MTOR MUC1 MYB MYCN NCOA3 NCOA4 NDRG1 NEDD4 NEDD4L NF2 NFE2L2 NFS1 NOX1 NOX3 NOX4 NOX5 NQO1 NR4A1 NR5A2 NRAS NUPR1 OSBPL9 OTUB1 P4HB PANX1 PANX2 PAQR3 PARK7 PARP1 PARP10 PARP11 PARP12 PARP14 PARP15 PARP16 PARP2 PARP3 PARP4 PARP6 PARP8 PARP9 PCBP1 PCBP2 PDK4 PDSS2 PEBP1 PEDS1 PEX10 PEX12 PEX2 PEX3 PEX6 PGD PHF21A PHKG2 PIEZO1 PIK3CA PIR PLA2G6 PLIN2 PML POM121L12 POR PPARA PRDX1 PRDX6 PRKAA1 PRKAA2 PRKCA PRNP PROM2 PTEN PTGS2 PTPN18 PTPN6 QSOX1 RARRES2 RB1 RBMS1 RPL8 RPTOR RRM2 SAT1 SAT2 SCD SELENOI SESN2 SIAH2 SIRT1 SIRT3 SIRT6 SLC11A2 SLC16A1 SLC1A5 SLC25A28 SLC38A1 SLC39A14 SLC39A7 SLC39A8 SLC3A2 SLC40A1 SLC7A11 SMAD7 SMG9 SMPD1 SNCA SOCS1 SOX2 SQLE SQSTM1 SRC SREBF1 SREBF2 SRSF9 STAT3 STEAP3 STING1 STK11 SUV39H1 TAFAZZIN TF TFAM TFAP2A TFRC TGFB1 TGFBR1 TIMM9 TLR4 TMBIM4 TMSB4X TMSB4Y TNFAIP3 TOR2A TP53 TP63 TRIB2 TRIM26 TRIM46 TSC1 TTPA TYRO3 USP11 USP35 VCP VDAC2 VDAC3 WWTR1 YAP1 YTHDC2 YY1AP1 ZEB1 ZFP36
Column: DataSheet_1.xlsx-Table_S1-Unnamed_2
Caption: Click here for additional data file

Genes (365): ABL1 ABL2 ACER2 ADRA1A ADRB2 AKT1 AMBRA1 ATF6 ATG101 ATG13 ATG14 ATG2A ATG2B ATG5 ATG7 ATM ATP13A2 ATP6V0A1 ATP6V0A2 ATP6V0B ATP6V0C ATP6V0D1 ATP6V0D2 ATP6V0E1 ATP6V0E2 ATP6V1A ATP6V1B1 ATP6V1B2 ATP6V1C1 ATP6V1C2 ATP6V1D ATP6V1E1 ATP6V1E2 ATP6V1G1 ATP6V1G2 ATP6V1H AUP1 BAD BAG3 BCL2 BCL2L11 BECN1 BMF BNIP3 BNIP3L BOK C9orf72 CALCOCO2 CAMKK2 CAPN1 CAPNS1 CASP1 CASP3 CDC37 CDK5 CDK5R1 CHMP4A CHMP4B CISD2 CLEC16A CLN3 CLU CPTP CSNK2A2 CTSA CTTN DAP DAPK1 DAPK2 DAPK3 DAPL1 DCN DDIT3 DDRGK1 DEPDC5 DEPP1 DHRSX DNM1L DRAM1 DRAM2 EEF1A1 EEF1A2 EIF2AK4 EIF4G1 EIF4G2 ELAPOR1 EP300 EPM2A ERCC4 ERN1 EXOC1 EXOC4 EXOC7 EXOC8 FBXL2 FBXO7 FBXW7 FEZ1 FEZ2 FLCN FOXK1 FOXK2 FOXO1 FOXO3 FTH1 FTL FYCO1 FZD5 GAPDH GATA4 GBA1 GFAP GNAI3 GOLGA2 GPR137 GPR137B GPSM1 GSK3A GSK3B HAX1 HDAC6 HERC1 HGF HIF1A HMGB1 HMOX1 HSP90AA1 HSPA8 HSPB1 HSPB8 HTR2B HTRA2 HTT HUWE1 IFI16 IFNG IKBKG IL10 IL10RA IL4 IRGM ITPR1 KAT5 KAT8 KDM4A KDR KEAP1 KIF25 KLHL22 KLHL3 LACRT LAMP1 LAMP2 LAMP3 LAMTOR1 LAMTOR2 LAMTOR3 LAMTOR4 LAMTOR5 LARP1 LEP LEPR LGALS8 LRRK2 LRSAM1 LZTS1 MAP1LC3A MAP1LC3B MAP1LC3C MAP3K7 MAPK15 MAPK3 MAPK8 MAPT MCL1 MEFV MET MFN2 MFSD8 MID2 MLST8 MT3 MTCL1 MTCL2 MTCL3 MTDH MTM1 MTMR3 MTMR4 MTMR8 MTMR9 MTOR NCOA4 NEDD4 NLRP6 NOD1 NOD2 NPC1 NPRL2 NRBP2 NUPR1 OPTN ORMDL3 OSBPL7 PAFAH1B2 PARK7 PHB2 PHF23 PIK3C2A PIK3C3 PIK3CA PIK3CB PIK3R2 PIM2 PINK1 PIP4K2A PIP4K2B PIP4K2C PJVK PLEKHF1 PLK2 PLK3 POLDIP2 PRKAA1 PRKAA2 PRKAB1 PRKAB2 PRKACA PRKAG1 PRKAG2 PRKAG3 PRKD1 PRKN PSAP PTPN22 PYCARD QSOX1 RAB39B RAB3GAP1 RAB3GAP2 RAB7A RAB8A RALB RASIP1 RB1CC1 RETREG1 RETREG3 RHEB RIPK2 RMC1 RNF152 RNF41 RNF5 ROCK1 RPTOR RRAGA RRAGB RRAGC RRAGD RUBCN RUFY4 SCFD1 SCOC SEC22B SESN1 SESN2 SESN3 SH3BP4 SH3GLB1 SIRT1 SIRT2 SLC38A9 SMCR8 SMG1 SNCA SNRNP70 SNX32 SNX5 SNX6 SPTLC1 SPTLC2 SQSTM1 SREBF1 SREBF2 STAT3 STBD1 STING1 STK11 STUB1 SUPT5H SVIP SYNPO2 TAB2 TAB3 TBC1D14 TBC1D25 TBK1 TEX264 TFEB TICAM1 TIGAR TLK2 TMEM150A TMEM150B TMEM150C TMEM39A TMEM39B TMEM59 TOMM7 TP53 TP53INP1 TP53INP2 TPCN1 TPCN2 TREM2 TRIB3 TRIM13 TRIM14 TRIM21 TRIM22 TRIM27 TRIM34 TRIM38 TRIM5 TRIM6 TRIM65 TRIM68 TRIM8 TRIML1 TRIML2 TSC1 TSC2 TSPO UBA5 UBQLN1 UBQLN2 UBQLN4 UCHL1 UFC1 UFL1 UFM1 ULK1 USP10 USP13 USP30 USP33 USP36 UVRAG VDAC1 VPS13C VPS13D VPS26A VPS26B VPS35 WAC WASHC1 WDFY3 WDR24 WDR41 WDR6 WDR81 WIPI2 ZC3H12A ZKSCAN3 ZMPSTE24
Column: DataSheet_1.xlsx-Table_S1-Unnamed_3
Caption: Click here for additional data file

Genes (94): AIFM1 ALOX15 BAX BCL2 BID BIRC2 BIRC3 CAMK2B CAPN1 CAPN2 CASP1 CASP8 CFLAR CHMP1A CHMP2A CHMP2B CHMP4A CHMP4B CHMP4C CHMP5 CHMP6 CHMP7 CYBB CYLD DNM1L EIF2AK2 FADD FAF1 FAS FASLG FTH1 FTL GLUD1 GLUD2 HMGB1 HSP90AA1 IFNAR1 IFNAR2 IFNB1 IFNG IFNGR1 IFNGR2 IL1A IL1B IL33 IRF9 JAK1 JAK2 JAK3 MAPK8 MLKL NLRP3 PARP1 PGAM5 PLA2G4A PPIA PPID PYCARD RBCK1 RIPK1 RIPK3 RNF31 SHARPIN SMPD1 SPATA2 SQSTM1 STAT1 STAT2 STAT3 STAT4 STAT5A STAT5B STAT6 TICAM1 TLR3 TLR4 TNF TNFAIP3 TNFRSF10A TNFRSF10B TNFRSF1A TNFSF10 TRADD TRAF2 TRAF5 TRPM7 TYK2 USP21 VDAC1 VDAC2 VDAC3 VPS4A XIAP ZBP1
Column: DataSheet_1.xlsx-Table_S1-Unnamed_4
Caption: Click here for additional data file

Genes (14): ATP7A ATP7B CDKN2A DLAT DLD FDX1 GCSH GLS LIAS LIPT1 MTF1 PDHA1 PDHB SLC31A1
Column: DataSheet_1.xlsx-Table_S1-Unnamed_5
Caption: Click here for additional data file

Genes (6): ADPRS AIFM1 HSPA1A MIF OGG1 RNF146
Column: DataSheet_1.xlsx-Table_S1-Unnamed_6
Caption: Click here for additional data file

Genes (12): ATG5 ATG7 BECN1 CDC42 CDH1 CTNNA1 CYBB MYH14 RHOA RNF146 RUBCN UVRAG
Column: DataSheet_1.xlsx-Table_S1-Unnamed_7
Caption: Click here for additional data file

Genes (7): CAMP ELANE MIA MMP1 MPO PADI4 SLC8A1
Column: DataSheet_1.xlsx-Table_S1-Unnamed_8
Caption: Click here for additional data file

Genes (219): ABCA2 ABCB9 ACP2 ACP5 ADGRE2 AGA AP1B1 AP1G1 AP1M1 AP1M2 AP1S1 AP1S2 AP1S3 AP3B1 AP3B2 AP3D1 AP3M1 AP3M2 AP3S1 AP3S2 AP4B1 AP4E1 AP4M1 AP4S1 ARF1 ARL8B ARSA ARSB ARSG ASAH1 ATP10B ATP13A2 ATP6AP1 ATP6V0A1 ATP6V0A2 ATP6V0A4 ATP6V0B ATP6V0C ATP6V0D1 ATP6V0D2 ATP6V1H BLK BLOC1S1 BLOC1S2 BORCS5 BORCS6 BTK CBL CD164 CD300A CD63 CD68 CD84 CHGA CLN3 CLN5 CLNK CLTA CLTB CLTC CLTCL1 CLU CPLX2 CTNS CTSA CTSB CTSC CTSD CTSE CTSF CTSG CTSH CTSK CTSL CTSO CTSS CTSV CTSW CTSZ DEF8 DNASE2 DNASE2B ENTPD4 FER FERRY3 FES FGR FLCN FOXF1 FTH1 FTL FUCA1 GAA GAB2 GALC GALNS GATA2 GBA1 GCC2 GGA1 GGA2 GGA3 GLA GLB1 GM2A GNPTAB GNPTG GNS GUSB HDAC6 HEXA HEXB HGS HGSNAT HMOX1 HPS6 HSPA8 HYAL1 IDS IDUA IGF2R IL13 IL13RA2 IL4 IL4R KIF1B KIT KXD1 LAMP1 LAMP2 LAMP3 LAMTOR1 LAPTM4A LAPTM4B LAPTM5 LAT LAT2 LGALS9 LGMN LIPA LRRK2 LYN M6PR MAN2B1 MANBA MAP1LC3A MAP6 MCOLN1 MFSD8 MILR1 MRGPRX2 MT3 MYH9 NAGA NAGLU NAGPA NAPSA NCOA4 NDEL1 NEDD4 NEU1 NPC1 NPC2 NR4A3 PDPK1 PIK3C3 PIK3CD PIK3CG PIP4K2A PIP4K2B PIP4P1 PLA2G15 PLA2G3 PLEKHM1 PLEKHM2 PPT1 PPT2 PSAP PSAPL1 PTGDR PTGDS RAB34 RAB3A RAB7A RAC2 RUBCNL S100A13 SCARB2 SGSH SLC11A1 SLC11A2 SLC17A5 SMPD1 SNAP23 SNAPIN SNX16 SNX4 SORL1 SORT1 SPAG9 SPHK2 SQSTM1 STXBP1 STXBP2 SUMF1 SYK SYTL4 TCIRG1 TFEB TMEM106B TPP1 TSLIG3A UNC13D VAMP7 VAMP8 VPS33A VPS33B VPS4A ZFYVE16
Column: DataSheet_1.xlsx-Table_S1-Unnamed_9
Caption: Click here for additional data file

Genes (6): CA9 CHUK IKBKB IKBKG NFKB1 RELA
Column: DataSheet_1.xlsx-Table_S1-Unnamed_10
Caption: Click here for additional data file

Genes (458): ABHD2 ABHD4 ABL1 ACP1 ACTB ACTG1 ADAM10 ADAM12 ADAM17 ADAMTSL1 ADCY10 AFAP1L1 AFP AKT1 AKT2 AKT3 ANGPTL2 ANGPTL4 ANKRD13C ANXA2 ANXA5 APAF1 APOBEC3G AR ARHGDIA ARHGDIB ARHGEF7 ATF2 ATF4 BAD BAG1 BAG4 BAK1 BBC3 BCAR1 BCL2 BCL2L1 BCL2L11 BCL2L15 BCL2L2 BDNF BID BIK BIN1 BIRC3 BIRC5 BMF BMP6 BNIP3 BNIP3L BOK BRCA1 BRCA2 BRMS1 BST2 BUB1 BUB3 C5AR1 CAMK2G CASP10 CASP2 CASP3 CASP6 CASP7 CASP9 CAV1 CBL CCDC178 CCDC80 CCN1 CCN2 CCN6 CCND1 CCR7 CD151 CD24 CD36 CD44 CD63 CDC25C CDC42 CDCP1 CDH1 CDH3 CDK1 CDK11A CDK11B CDK2 CDK4 CDKN1A CDKN1B CDKN2A CDKN3 CDX2 CEACAM1 CEACAM3 CEACAM4 CEACAM5 CEACAM6 CEACAM8 CEMIP CENPF CFLAR CHEK2 CLDN1 CLDN18 CLIC4 CLU COL13A1 COL4A2 CPEB2 CPT1A CRABP2 CREB1 CRIPTO CRYAB CRYBA1 CSK CSNK2A1 CTBP1 CTNNA1 CTNNB1 CXCL12 CXCL14 CXCL8 CXCR4 CYCS DAP3 DAPK1 DAPK2 DIABLO DLG1 DNMT1 DOCK1 DOK2 DYNLL2 E2F1 EDAR EDIL3 EEF2K EFHD2 EGF EGFR EHMT2 ELANE ELAVL1 ELK1 ENDOG EPHA2 EPHB6 ERBB2 ETV4 EZH2 EZR F10 F3 FADD FAS FASLG FASN FBLIM1 FGF2 FOXA1 FOXC2 FOXO3 FYN GDF2 GKN1 GLI2 GLO1 GLUD1 GNE GRHL2 GSK3B GSTP1 HAVCR2 HDGFL3 HIF1A HMCN1 HMOX1 HOXA10 HRAS HRC HRK HSP90B1 HSPA1A HSPB1 HTRA2 HTRA3 ID2 IFI27 IGF1 IGF1R IKBKG IKZF3 IL17A IL1RAP IL6 ILK INHBB INSR IQGAP1 IRF6 IRX1 ITGA2 ITGA3 ITGA4 ITGA5 ITGA6 ITGA8 ITGAV ITGB1 ITGB3 ITGB4 ITGB5 ITPRIP JUP KDM3A KDR KIF18A KL KLF12 KRAS KRT14 LAMA3 LAMB3 LAMC2 LATS1 LATS2 LCK LDHA LGALS1 LGALS3 LGALS8 LMO3 LPAR1 LRP1 LTB4R2 LTF MAD2L1 MAOA MAP2K1 MAP2K2 MAP3K1 MAP3K7 MAPK1 MAPK11 MAPK14 MAPK3 MAPK8 MAPK9 MAVS MEGF11 MERTK MET MMP11 MMP13 MMP2 MMP3 MMP7 MMP9 MNX1 MSLN MST1 MTA1 MTDH MTOR MUC1 MUC4 MYBBP1A MYC MYH9 MYO5A NAT1 NDRG1 NFE2L2 NGF NKX2-1 NOS2 NOTCH1 NOTCH3 NOX4 NQO1 NRAS NTF3 NTRK1 NTRK3 OCLN OGT OLFM3 ONECUT1 PAK1 PAK2 PAK3 PAK4 PARP1 PBK PCNA PDCD4 PDCD6IP PDGFB PDGFRB PDK4 PDPK1 PHLDA2 PIK3C2B PIK3CA PIK3CB PIK3R1 PIK3R2 PIK3R3 PIN1 PIP5K1C PITPNC1 PLAT PLAU PLAUR PLG PLK1 PMAIP1 PPARG PPP1R13B PPP2CA PPP2R1A PPP2R2A PPP2R2D PPP2R5A PRDM1 PRDX1 PRDX4 PRKACA PRKCA PRKCI PRKCQ PRKD1 PRP4K PTGS2 PTK2 PTK6 PTPN1 PTRH2 PXN PYCARD QSOX1 RAC1 RAC3 RACK1 RAD9A RAF1 RANBP9 RB1 RBFOX2 RBL2 RELA RHOA RHOB RHOC RHOG RHOQ ROCK1 ROR1 RPS6KA3 RPS6KB1 S100A11 S100A4 S100A7 SATB1 SBSN SCRIB SDCBP SEMA7A SERPINA1 SERPINB1 SERPINB5 SERPINE1 SESN1 SESN2 SESN3 SETD2 SFN SFRP1 SH3GLB1 SHC1 SIK1 SIK2 SIRT1 SIRT3 SIRT6 SKI SKP2 SLC2A1 SLC2A2 SLC39A6 SLPI SMAD7 SMARCE1 SNAI1 SNCG SOD2 SP1 SPHK1 SPIB SPINK1 SPP1 SPTA1 SRC SRPX2 SRSF3 STIM1 STK11 STK38 TAGLN TCF7L2 TEAD1 TEAD2 TEAD3 TEAD4 TGFB1 THY1 TIAM1 TJP1 TLE1 TLE5 TLN1 TLR3 TNC TNFRSF10B TNFRSF12A TNFRSF1A TNFSF10 TP53 TP63 TP73 TPM1 TPP2 TRAF2 TRIM31 TSC1 TSC2 TSG101 TUBB3 TWIST1 UBE2C USP11 VEGFA VPS37A VTN WT1 XAF1 XRCC5 YAP1 YWHAZ ZBTB7A ZEB1 ZEB2 ZG16B ZNF304 ZNF32
Column: DataSheet_1.xlsx-Table_S1-Unnamed_12
Caption: Click here for additional data file

Genes (20): ABI2 ACTB ACTN4 BRK1 CAPZB CD2AP CYFIP1 DBN1 DSTN FLNA FLNB INF2 IQGAP1 MYH10 MYH9 NCKAP1 PDLIM1 SLC2A1 SLC7A11 TLN1
Column: DataSheet_1.xlsx-Table_S1-Unnamed_13
Caption: Click here for additional data file

Genes (746): AATF ABCA2 ABCB9 ABCC1 ABCC5 ABHD12 ABHD4 ABI2 ABL1 ABL2 ACACA ACADSB ACSL1 ACSL4 ACSL6 ACTN4 ADAM10 ADAM12 ADAM17 ADAM23 ADRA1A AEN AFAP1L1 AFP AIFM2 AIRE AKR1C1 AKR1C2 AKR1C3 AKT1S1 ALOX12 ALOX15 ALOX15B AMBRA1 ANXA2 ANXA5 AP1S1 AP1S3 AP3B1 AP3D1 AP3M2 AP3S1 AP4B1 AP4M1 APAF1 AQP5 AQP8 ARF1 ARHGEF2 ARSG ATF3 ATG13 ATG14 ATP13A2 ATP2A1 ATP6AP1 ATP6V0A1 ATP6V0B ATP6V0C ATP6V0D2 ATP6V0E1 ATP6V0E2 ATP6V1C1 ATP6V1C2 ATP6V1E1 ATP6V1E2 ATP6V1G2 ATP6V1H ATP7A BAG6 BAK1 BAP1 BAX BBC3 BCAP31 BCAT2 BCL2L12 BCL2L14 BCL2L15 BDKRB2 BDNF BID BIK BIN1 BIRC3 BIRC5 BLOC1S1 BMF BMP4 BMP5 BORCS5 BORCS6 BRCA1 BRCA2 BRD3 BRMS1 BRPF1 BRSK2 BUB1 BUB3 CAMK2G CAPN1 CAPN2 CAPNS1 CASP12 CASP2 CASP3 CASP8 CASP8AP2 CAV1 CBL CCDC80 CCN1 CD151 CD24 CD28 CD2AP CD36 CD44 CD63 CD70 CDC25A CDC25C CDC37 CDCA3 CDH3 CDK1 CDK11A CDK2 CDK4 CDK5 CDK5R1 CDKN2A CDKN2D CDKN3 CDX2 CEMIP CENPF CGAS CHEK2 CHGA CHMP2A CHMP3 CHMP4A CHMP4B CHMP4C CHMP6 CIRBP CLDN18 CLEC16A CLN3 CLTA CLTC CLTCL1 CLTRN COA8 COL13A1 COL2A1 COL4A2 COPZ1 CPLX2 CREB3 CREB3L1 CRIPTO CRYBA1 CS CSF2 CSNK2A1 CTNNA1 CTSA CTSC CTSH CTSK CTSV CTTN CUL2 CXCL12 CXCL14 CYB5R1 CYCS CYP1B1 DAB2IP DAP3 DAPK2 DAPK3 DAXX DBH DBN1 DCAF7 DCC DCN DDIAS DDIT3 DDIT4 DDX47 DEDD DEF8 DEPTOR DHODH DIABLO DIDO1 DLAT DNAJB6 DNAJC10 DNM1L DNMT1 DPF2 DPP4 DRAM1 DRAM2 DUOX1 DUOX2 DYRK2 E2F1 E2F2 EDA2R EDIL3 EEF1A2 EEF2K EGF EGLN2 EHMT2 ELAPOR1 ELAVL1 ELL3 EMC2 ENO1 EPHA2 ERBB3 ETV4 EXOC1 EXOC4 EXOC7 EYA1 EZH2 FABP4 FADD FADS1 FADS2 FAF1 FAIM FAIM2 FANCD2 FASN FASTK FBLIM1 FBXL2 FER FERRY3 FGFR3 FHIT FIGNL1 FLCN FLNA FOXC2 FOXK1 FOXK2 FTH1 FTL G6PD GAB2 GABARAP GAPDH GATA2 GBA1 GDF2 GGA1 GGA2 GGA3 GGCT GJA1 GLA GLB1 GLS GM2A GNPTAB GNS GPAT4 GPR137 GPSM1 GRINA GSDMA GSDMB GSDMC GSDMD GSDME GSK3A GSTZ1 HAX1 HCAR1 HDAC1 HDGFL3 HELLS HEXA HEXB HGF HGS HIP1 HIP1R HMGB2 HOXA10 HRAS HRK HSF1 HSP90AA1 HSP90B1 HSPA1A HSPA1B HSPA5 HSPB1 HSPB8 HTRA2 HTRA3 HTT HYAL2 HYOU1 IDUA IFI27L1 IFI27L2 IFNAR2 IFNGR2 IKBKE IKBKG IL12A IL1A IL1RAP IL6 IL6R ILK ING5 INTS2 IRF6 IRF9 IRGM ITGA2 ITGA3 ITGA5 ITGA6 ITGA8 ITGAM ITGAV ITGB4 ITGB5 ITM2C ITPR1 IVNS1ABP JAK3 KDM1A KDM3A KDM3B KDM5C KIF18A KIF20A KITLG KLHDC3 KLHL22 KXD1 LAMA3 LAMB3 LAMTOR1 LAMTOR2 LAMTOR4 LAMTOR5 LAPTM4B LARP1 LAT LCN2 LGALS1 LGALS3 LGALS8 LGALS9 LIFR LIG3 LMO3 LTB4R2 LTF LY96 LZTS1 MAD2L1 MAEL MAGEA3 MAN2B1 MAP2K2 MAP3K1 MAP3K7 MAP6 MAPK11 MAPK3 MAPK7 MAPK8IP2 MAPK9 MAPT MAVS MAZ MCOLN1 MDM4 MEGF11 MELK MFF MID2 MIOX MLLT1 MLLT11 MLST8 MMP1 MMP11 MMP3 MMP9 MNT MNX1 MSH2 MSH6 MSX1 MT1G MT3 MTA1 MTCH1 MTCL2 MTCL3 MTDH MTMR3 MTMR8 MUC4 MYB MYBBP1A MYCN MYH14 MYH9 MYO5A NACC2 NAGPA NANOS3 NAPSA NCK2 NCOA3 NDRG1 NDUFA13 NEDD4L NEU1 NF2 NFATC4 NGFR NHERF1 NLE1 NLRP1 NOD1 NOL3 NONO NOS2 NOTCH1 NOTCH3 NOX1 NOX4 NOX5 NPC1 NPC2 NPRL2 NQO1 NR4A1 NR4A2 NR4A3 NRAS NRBP2 NTF3 NUPR1 OGG1 OGT ONECUT1 OPTN OSBPL7 OTUB1 P2RX4 PADI4 PAK1 PAK4 PANX2 PARP1 PARP10 PARP12 PARP15 PARP2 PBK PCBP1 PCGF2 PCNA PDCD10 PDCD5 PDCD6 PDGFB PDGFRB PDIA3 PDK1 PDPK1 PEA15 PEDS1 PELI3 PEX10 PEX2 PEX6 PGD PHF21A PHIP PHLDA2 PHLDA3 PIAS4 PIDD1 PIEZO1 PIH1D1 PIK3C2B PIK3R2 PIK3R3 PIN1 PIP4K2B PIP4K2C PIP4P1 PIP5K1C PIR PITPNC1 PJVK PLA2G6 PLAGL2 PLAT PLAU PLCG1 PLEKHM2 PLG PLK1 PLSCR3 PML PPARD PPARG PPIA PPM1F PPP1CA PPP2R1A PPP2R5A PPT1 PPT2 PRDX1 PRELID1 PRKAA2 PRKAB1 PRKAB2 PRKAG1 PRKAG3 PRKCA PRKCD PRKCI PRKD1 PRKDC PRKN PRP4K PSMD10 PSME3 PTGS2 PTK2 PTPMT1 PTRH2 PXN PYCARD QARS1 RAB34 RAB3A RAB3GAP2 RAC1 RAC3 RACK1 RAD9A RB1CC1 RBCK1 RBFOX2 RET RETREG1 RHEB RHOA RHOC RHOQ RHOT2 RIPK2 RNF152 RNF183 RNF31 RNF34 RPL8 RPS3 RPS7 RPTOR RRAGB RRAGC RRAGD RRM2 RTKN2 RTL10 RUBCN RUFY4 S100A11 S100A13 S100A4 SBSN SCG2 SCRIB SELENOS SEMA7A SENP1 SERPINE1 SFN SFRP1 SFRP2 SGSH SHARPIN SHC1 SIRT6 SKP2 SLC17A5 SLC1A5 SLC2A1 SLC35F6 SLC38A1 SLC38A9 SLC39A6 SLC39A7 SLC7A11 SMAD3 SMARCE1 SMCR8 SMG9 SNAI2 SNAPIN SNCG SNRNP70 SNX16 SNX32 SORT1 SOX2 SPHK1 SPINK1 SPP1 SQLE SQSTM1 SRC SREBF2 SSTR3 STEAP3 STIM1 STK24 STK25 STK3 STX4 STXBP1 STYXL1 SUPT5H SUV39H1 SVIP TAF9 TBC1D14 TCIRG1 TEAD2 TEAD3 TEAD4 TERT TFAP2A TFDP1 TFPT TFRC TGFB1 TGFB2 THY1 TIMM50 TIMM9 TIRAP TLE1 TLK2 TMEM109 TMEM117 TMEM14A TMEM150A TMEM150B TMEM161A TMEM39A TNFRSF25 TOR2A TP53BP2 TP63 TP73 TPCN1 TPCN2 TPM1 TRADD TRAF1 TRAF2 TRAF5 TRAF7 TREM2 TRIB2 TRIB3 TRIM27 TRIM31 TRIM32 TRIM34 TRIM39 TRIM46 TRIM6 TRIM65 TRIM68 TSC1 TSC2 TSPO TUBB3 TWIST1 TXNDC12 TYK2 TYRO3 UACA UBE2C UBQLN4 UCHL1 UFC1 ULK1 UNC5B USP11 USP21 USP35 USP36 VDAC1 VDAC2 VEGFA VPS33A VPS33B VPS35 WASF2 WASHC1 WDR24 WDR35 WDR41 YWHAG YWHAH YWHAQ YWHAZ YY1AP1 ZC3HC1 ZFP36 ZKSCAN3 ZMPSTE24 ZNF205 ZNF304 ZNF385A
Column: DataSheet_1.xlsx-Table_S6-Summary_of_757_DEGs_of_PCD_in_TCGA-LIHC_dataset
Caption: Click here for additional data file

Genes (85): ADRA1A AIRE AKR1C3 ATP6V0D2 ATP6V1C2 BIRC5 BRCA2 BRSK2 BUB1 CD24 CDC25A CDC25C CDCA3 CDK1 CDK5R1 CDKN2A CDKN3 CDX2 CENPF CHGA CTSV DBN1 DDIAS DNMT1 E2F1 E2F2 EGF EHMT2 ETV4 EZH2 FABP4 FANCD2 FIGNL1 FOXK1 G6PD GBA1 GSDMC HCAR1 HELLS HMGB2 HSPB1 IKBKE IL12A ITGA2 ITGA3 KIF18A KIF20A KITLG LAPTM4B MAD2L1 MAGEA3 MAPT MELK MMP1 MMP9 MSH2 MT3 MTCL2 MYCN NDRG1 NQO1 PBK PLK1 PRKAA2 RNF183 RRM2 RTKN2 SCRIB SFN SLC2A1 SLC7A11 SPHK1 SPINK1 SPP1 SQLE SRC TEAD2 TFAP2A TRAF5 TREM2 TRIM6 TYRO3 UBE2C USP21 ZKSCAN3
Column: DataSheet_1.xlsx-Table_S7-Univariate_Cox_regression_analysis_of_757_DEGs_of_PCD_in_TCGA-LIHC_dataset
Caption: Click here for additional data file

Genes (5): ETV4 G6PD GBA1 KIF20A TRAF5
Column: DataSheet_1.xlsx-Table_S8-Unnamed_2
Caption: Click here for additional data file

Genes (7): ETV4 G6PD GBA1 KIF20A LAPTM4B SLC2A1 TRAF5
Column: DataSheet_1.xlsx-Table_S8-Unnamed_3
Caption: Click here for additional data file

Genes (25): BTLA BTN2A1 BTN2A2 BTNL9 CD209 CD226 CD276 CD40LG CD47 CD80 CD86 CTLA4 HAVCR2 LGALS9 PVR SIRPA TDO2 TNFRSF14 TNFRSF18 TNFRSF4 TNFRSF9 TNFSF18 TNFSF4 TNFSF9 VTCN1
Column: DataSheet_1.xlsx-Table_S9-Summary_of_correlation_coefficient_for_expressions_of_ICG_and_PCDI_score
Caption: Click here for additional data file

Genes (65): ABCC1 ABCC3 ABCC4 ABCC8 ABL1 AKT1 AKT2 ALK AR ATM BAX BCL2L1 BIRC5 BRAF BRCA1 BRCA2 CAV1 CD24 CD44 CDKN2A DHFR ERCC1 ESR1 FLT3 GCK GNAS HIF1A HNF1A HNF1B IGF1 IGF1R IL10 KIT KRAS KRT19 LEP LMNA MCL1 MGMT MTHFR MTOR MVP MYC NRAS PDE4D PIK3CA PIK3R1 PPARG PRKAR1A PTPN1 SMAD2 SMAD4 SOX2 STAT3 TCF7L2 TGFB1 TOP1 TOP2A TP53 TYMS VDR VEGFA WFS1 WT1 XRCC1
Column: DataSheet_1.xlsx-Table_S10-Summary_of_correlation_coefficient_for_expressions_of_CRRG_and_PCDI_score
Caption: Click here for additional data file

Genes (1218): AATF ABCA2 ABCC1 ABCC5 ABHD12 ABHD2 ABHD4 ABI2 ABL1 ABL2 ACAA2 ACACA ACADSB ACO1 ACP1 ACP2 ACP5 ACSF2 ACSL1 ACSL3 ACSL4 ACSL5 ACSL6 ACTB ACTN4 ACVR1 ADAM10 ADAM17 ADAMTSL1 ADGRE2 ADPRS ADRA1A AFAP1L1 AFP AGA AGPAT3 AGPS AGT AHCY AIFM1 AIFM2 AKR1C1 AKR1C2 AKR1C3 AKT1 AKT1S1 AKT2 AKT3 ALOX12B ALOX15 ALOX5 AMBRA1 AMN ANGPTL2 ANGPTL4 ANO6 ANXA2 ANXA5 ANXA6 AP1B1 AP1G1 AP1M1 AP1M2 AP1S1 AP1S2 AP1S3 AP3B1 AP3D1 AP3M1 AP3M2 AP3S1 AP4B1 AP4E1 AP4M1 AP4S1 APAF1 APOBEC3G APPL1 AR ARF1 ARF6 ARHGDIB ARHGEF2 ARHGEF7 ARL6IP5 ARL8B ARMC10 ARRB2 ARSA ARSB ASAH1 ATF2 ATF6 ATG101 ATG13 ATG14 ATG2A ATG2B ATG7 ATM ATP13A2 ATP2A3 ATP5IF1 ATP6AP1 ATP6V0A1 ATP6V0A2 ATP6V0C ATP6V0D1 ATP6V0D2 ATP6V1A ATP6V1B2 ATP6V1C1 ATP6V1D ATP6V1E1 ATP6V1H ATP7A ATP7B AUP1 BACH1 BAD BAG1 BAG3 BAG4 BAG5 BAG6 BAK1 BAP1 BAX BCAP31 BCAT2 BCL10 BCL2 BCL2L10 BCL2L11 BCL2L12 BCL2L14 BCL2L2 BCL3 BCLAF1 BECN1 BIN1 BIRC2 BIRC6 BLOC1S1 BLOC1S2 BMAL1 BNIP3 BOK BORCS5 BORCS6 BRCA1 BRCA2 BRD2 BRD3 BRD4 BRD7 BRK1 BRMS1 BRPF1 BST2 BTK BUB3 C5AR1 C9orf72 CA9 CAAP1 CALCOCO2 CAMK2G CAMKK2 CAMP CAPN1 CAPN2 CAPNS1 CAPZB CARS1 CASP1 CASP10 CASP2 CASP3 CASP4 CASP6 CASP7 CASP8 CASP8AP2 CASP9 CAV1 CBL CBS CCAR2 CCDC6 CCDC80 CCND1 CD14 CD151 CD164 CD2AP CD300A CD36 CD38 CD3E CD44 CD5 CD63 CD68 CD74 CD82 CD84 CDC37 CDC42 CDH1 CDIP1 CDK1 CDK11A CDK11B CDK2 CDK4 CDK5 CDKN1B CDKN2A CDO1 CEACAM1 CEACAM6 CEACAM8 CEBPB CENPF CFLAR CGAS CHCHD10 CHEK2 CHMP2A CHMP2B CHMP3 CHMP4A CHMP4B CHMP4C CHMP5 CHMP6 CHMP7 CHP1 CHUK CIDEB CIRBP CISD1 CISD2 CISD3 CLDN1 CLEC16A CLIC4 CLN3 CLN5 CLTA CLTB CLTC CLTRN CLU COL2A1 COL4A2 COPZ1 CP CPEB2 CPLX2 CPT1A CPTP CRABP2 CRADD CREB1 CRIP1 CRYAB CS CSK CSNK2A1 CTBP1 CTH CTNNA1 CTNNB1 CTSA CTSB CTSC CTSD CTSE CTSF CTSG CTSH CTSL CTSO CTSS CTSW CTSZ CTTN CUL1 CUL2 CUL3 CUL4A CUL5 CXCL12 CYB5R1 CYBB CYCS CYFIP1 CYGB CYLD CYP1B1 DAB2IP DAP DAP3 DAPK1 DAPK2 DAPK3 DAXX DBH DBN1 DCAF7 DCN DDR2 DDRGK1 DDX3X DDX47 DDX5 DECR1 DEDD DEF8 DEPDC5 DEPTOR DHRSX DIDO1 DLD DLG1 DNAJA1 DNAJB6 DNAJC10 DNASE2 DNM1L DNMT1 DOCK1 DOK2 DPF2 DPP4 DRAM2 DSTN DYNLL2 ECH1 EEF1A1 EEF1A2 EEF2K EFHD2 EGFR EHMT2 EIF2AK2 EIF2AK3 EIF2AK4 EIF4G1 EIF4G2 ELANE ELAVL1 ELOVL5 EMC2 ENDOG ENO1 ENTPD4 EP300 EPHA2 EPM2A ERBB2 ERBB3 ERCC4 ERCC6 ERO1A ERP29 EXOC1 EXOC4 EXOC7 EXOC8 EYA3 EZH2 EZR F10 FABP4 FADD FADS1 FADS2 FAF1 FAIM FAM162A FANCD2 FAR1 FAS FASN FBH1 FBLIM1 FBXO7 FDX1 FEM1B FERRY3 FES FEZ2 FGB FGF2 FGG FGR FH FHIT FIS1 FLCN FLNA FLNB FNIP2 FOXA1 FOXK1 FOXK2 FOXO1 FTH1 FTL FUCA1 FURIN FXN FYCO1 FYN FZD5 G6PD GAA GAB2 GABARAP GALC GALNS GAPDH GATA4 GBA1 GCC2 GCH1 GCLC GCLM GCSH GDF15 GGA1 GGA2 GGA3 GGCT GHITM GLA GLB1 GLO1 GLRX5 GLS GLS2 GLUD1 GLUD2 GM2A GNAI2 GNAI3 GNE GNPTAB GNPTG GNS GOLGA2 GOT1 GPAT4 GPSM1 GPX1 GPX4 GSDMB GSDMD GSDME GSK3A GSK3B GSKIP GSS GSTP1 GSTZ1 GUSB HAVCR2 HAX1 HDAC1 HDAC6 HDDC3 HDGFL3 HELLS HERC1 HERPUD1 HEXA HEXB HGF HGS HGSNAT HIC1 HINT1 HIP1 HIP1R HMCN1 HMGB1 HMGB2 HMGCR HMOX1 HNRNPK HPS6 HRAS HRC HSBP1 HSF1 HSP90AA1 HSP90B1 HSPA1A HSPA5 HSPA8 HSPB1 HSPB8 HTT HUWE1 HYAL1 HYOU1 ICAM1 IDH1 IDH2 IDS IDUA IFI16 IFI6 IFNAR1 IFNAR2 IFNGR1 IGF1R IGF2R IKBKB IKBKE IKBKG IKZF3 IL18 IL1RAP IL33 IL4R IL6R ILK INF2 ING5 INSR INTS2 IQGAP1 IREB2 IRF1 IRF2 IRF6 IRF9 ISCU ITGA2 ITGA3 ITGA4 ITGA5 ITGA6 ITGAM ITGAV ITGB1 ITGB3 ITGB4 ITGB5 ITM2C ITPR1 ITPRIP IVNS1ABP JAK1 JAK2 JAK3 JMY JUP KAT5 KAT8 KDM1A KDM3A KDM3B KDM4A KDM5A KDM5C KDR KEAP1 KIF1B KIF20A KLHDC3 KLHL22 KRAS KRT14 KRT18 KRT8 KXD1 LAMA3 LAMB3 LAMC2 LAMP1 LAMP2 LAMTOR2 LAMTOR3 LAMTOR4 LAMTOR5 LAPTM4A LAPTM5 LARP1 LAT2 LATS1 LCK LCN2 LDHA LEPR LGALS1 LGALS3 LGALS8 LGALS9 LGMN LIAS LIFR LIG3 LIPA LIPT1 LONP1 LPAR1 LPCAT3 LRP1 LRRK2 LRSAM1 LTBR LTF LYN LYRM1 LZTS1 M6PR MAD2L1 MADD MAN2B1 MANBA MAOA MAP1LC3A MAP2K1 MAP2K2 MAP2K5 MAP3K5 MAP3K7 MAPK1 MAPK14 MAPK3 MAPK8 MAPT MAVS MAZ MCL1 MCOLN1 MERTK METTL14 MFF MFN2 MFSD8 MGST1 MIB1 MICU1 MID2 MIF MLH1 MLKL MLLT1 MLST8 MMP11 MMP9 MPC1 MPO MPV17L MSH2 MSH6 MST1 MT1G MT3 MTA1 MTCH1 MTCL1 MTCL2 MTDH MTM1 MTMR3 MTMR4 MTMR9 MTOR MUL1 MYBBP1A MYH10 MYH14 MYH9 MYO5A NACC2 NAGA NAGLU NAGPA NAT1 NBN NCK1 NCK2 NCKAP1 NCOA3 NDEL1 NDRG1 NDUFA13 NDUFS3 NEDD4 NEDD4L NEU1 NF2 NFKB1 NFS1 NGFR NHERF1 NLE1 NLRC4 NMT1 NOC2L NOL3 NONO NOS3 NOTCH1 NOTCH3 NPC1 NPC2 NPRL2 NQO1 NR5A2 NRAS NRBP2 NUPR1 OCLN OGG1 OGT ONECUT1 OPA1 OPTN ORMDL3 OSBPL9 OTUB1 P2RX4 P2RX7 P4HB PADI4 PAK1 PAK2 PAK4 PARK7 PARP1 PARP10 PARP12 PARP14 PARP16 PARP2 PARP4 PARP9 PAWR PBK PCBP1 PCBP2 PCNA PDCD10 PDCD4 PDCD5 PDCD6 PDCD6IP PDGFB PDGFRB PDHA1 PDHB PDIA3 PDK1 PDK2 PDK4 PDLIM1 PDPK1 PDSS2 PEA15 PEBP1 PEX10 PEX12 PEX2 PEX3 PEX6 PF4 PGAM5 PGD PHB2 PHF23 PHIP PHKG2 PHLDA3 PIEZO1 PIH1D1 PIK3C2A PIK3C2B PIK3C3 PIK3CA PIK3CB PIK3CD PIK3CG PIK3R1 PIK3R2 PIN1 PIP4K2A PIP4K2B PIP4K2C PIP4P1 PIP5K1C PIR PLA2G15 PLA2G6 PLAT PLCG1 PLEKHF1 PLEKHM1 PLEKHM2 PLG PLIN2 PLK1 PLSCR3 PML POLB POLDIP2 POR PPARA PPIA PPID PPIF PPM1F PPP1CA PPP1R13B PPP2CA PPP2R2A PPP2R2D PPP2R5A PPP3CC PPT1 PPT2 PRDX1 PRDX2 PRDX4 PRDX6 PRKAA1 PRKAA2 PRKAB1 PRKAB2 PRKACA PRKAG1 PRKAG2 PRKCA PRKCD PRKCI PRKCQ PRKD1 PRKDC PRKN PRKRA PRNP PRODH PRP4K PSAP PSEN1 PSMD10 PSME3 PTEN PTGDS PTGIS PTK2 PTPMT1 PTPN1 PTPN18 PTPN2 PTPN22 PTPN6 PTPRC PTRH2 PTTG1IP PXN PYCARD RAB34 RAB3A RAB3GAP1 RAB3GAP2 RAB7A RAB8A RAC1 RAC2 RAC3 RACK1 RAD9A RAF1 RALB RANBP9 RARRES2 RASIP1 RB1 RB1CC1 RBCK1 RBFOX2 RBL2 RBMS1 RELA RETREG1 RETREG3 RFFL RHEB RHOA RHOB RHOC RHOG RHOQ RHOT1 RIPK1 RIPK2 RIPK3 RMC1 RNF146 RNF31 RNF34 RNF41 RNF5 ROCK1 RPL11 RPL26 RPL8 RPS27L RPS3 RPS6KA3 RPS6KB1 RPS7 RPTOR RRAGA RRAGB RRAGC RRAGD RRM2 RRP8 RUBCN S100A11 S100A4 S100A7 S100A8 S100A9 SAT1 SAT2 SCAF11 SCARB2 SCD SCFD1 SCOC SCRIB SDCBP SEC22B SELENOS SENP1 SERINC3 SERPINA1 SERPINB1 SERPINE1 SESN1 SESN2 SESN3 SETD2 SFN SFPQ SFRP1 SGMS1 SGPL1 SGPP1 SGSH SH3BP4 SH3GLB1 SH3RF1 SHARPIN SHC1 SIRT1 SIRT2 SIRT3 SIVA1 SKP2 SLC11A2 SLC16A1 SLC17A5 SLC1A5 SLC25A28 SLC2A1 SLC2A2 SLC31A1 SLC35F6 SLC38A1 SLC38A9 SLC39A14 SLC39A6 SLC39A7 SLC3A2 SLC40A1 SLPI SMAD3 SMARCE1 SMCR8 SMG1 SMG9 SMPD1 SNAP23 SNAPIN SNCA SNCG SNRNP70 SNW1 SNX4 SNX5 SNX6 SOD1 SOD2 SORL1 SORT1 SP1 SP100 SPAG9 SPATA2 SPHK1 SPHK2 SPINK1 SPP1 SPTA1 SPTLC1 SPTLC2 SQLE SQSTM1 SRC SREBF2 SRPX SRSF3 SRSF9 STAT1 STAT2 STAT3 STAT4 STAT5A STAT5B STAT6 STBD1 STEAP3 STIM1 STK11 STK24 STK25 STK3 STK38 STK4 STRADB STUB1 STX4 STXBP1 STXBP2 SUMF1 SUPT5H SUV39H1 SVIP SYK SYNPO2 SYTL4 SYVN1 TAB2 TAB3 TAF9 TAF9B TAGLN TBC1D14 TBC1D25 TBK1 TCF7L2 TCIRG1 TEAD1 TEAD3 TEX264 TF TFAM TFDP1 TFEB TFRC TGFB1 TGFB2 TGFBR1 THBS1 THY1 TICAM1 TICAM2 TIGAR TIMM50 TIMM9 TIMP3 TIRAP TJP1 TLE1 TLK2 TLN1 TLR3 TLR4 TMBIM1 TMBIM6 TMEM102 TMEM106B TMEM109 TMEM39B TMEM59 TMSB4X TNF TNFAIP3 TNFRSF10B TNFRSF1A TNFSF10 TNFSF12 TOMM7 TOPORS TOR2A TP53BP2 TPCN1 TPCN2 TPD52L1 TPM1 TPP1 TPP2 TPT1 TRADD TRAF1 TRAF2 TRAF5 TRAF7 TRAP1 TRIM13 TRIM14 TRIM21 TRIM22 TRIM26 TRIM27 TRIM32 TRIM38 TRIM5 TRIM65 TRIM68 TRPM7 TSC1 TSC2 TSG101 TSLIG3A TSPO TTPA TUBB3 TXNDC12 TYK2 TYRO3 TYROBP UACA UBA5 UBE2C UBE4B UBQLN2 UBQLN4 UCHL1 UFC1 UFL1 UFM1 ULK1 UNC13D URI1 USP10 USP11 USP28 USP30 USP33 USP35 USP36 USP47 UVRAG VAMP7 VAMP8 VCP VDAC1 VDAC2 VDAC3 VEGFA VNN1 VPS13C VPS13D VPS26A VPS26B VPS33A VPS33B VPS35 VPS37A VPS4A VTN WAC WASF2 WASHC1 WDFY3 WDR24 WDR35 WDR41 WDR6 WDR81 WIPI2 WWOX WWTR1 XAF1 XIAP XRCC5 YAP1 YBX3 YTHDC2 YWHAB YWHAE YWHAG YWHAH YWHAQ YWHAZ ZBP1 ZBTB7A ZC3H12A ZC3HC1 ZDHHC3 ZEB2 ZFYVE16 ZMPSTE24 ZMYND11 ZNF385B ZNF622
Column: DataSheet_1.xlsx-Table_S11-The_differential_expression_analysis_results_of_PCD-related_genes_in_CPTAC-PDC000198
Caption: Click here for additional data file

Paper: PMC10759150
